Paper: PMC4694642
Source: Rummagene, which extracts columns of genes from supplementary tables. Genes are given as human symbols even where the study used another organism, and not in the table's order.

Column: pone.0145940.s001.docx-0-Gene
Caption: as indicators of transporter expression. Real-time PCR primers for these genes are listed in **S1 Table**  List of real-time PCR primers.(DOCX)  Click here for additional data file
Genes (10): DGAT1, DGAT2, FAS, FFAR2, FFAR3, GPAT4, KLK15, LPL, SLC27A4, SLC2A4
